Paper: PMC9970875
Source: Rummagene, which extracts columns of genes from supplementary tables. Genes are given as human symbols even where the study used another organism, and not in the table's order.

Column: 43018_2022_506_MOESM4_ESM.xlsx-Extended_Data_Fig_2-Unnamed_2
Genes (1864): SAV1 UBAC1 WDHD1 PTK2 UBR4 PRR12 DENND2C G3BP1 SON NEXN PRKACA RICTOR DNAJA1 LRIF1 SYNE2 ITSN2 EVL PKN2 FHL1 RPL23A ARAP1 HDGFL2 PLXDC2 SLC8A3 MAP2K2 GAPDH RERE DCP1B MEF2D MINK1 ZFR ELL MTMR12 NASP ZC3H4 PPP1R42 CARMIL2 MBD1 CDC37 HMGCS1 CFL1 SLTM CXorf38 KIF2B SYAP1 PDCD5 DNPH1 ARHGAP35 ECM2 CREBBP PDCL RETREG3 CTR9 PTPN1 TMBIM1 ACLY CYLD XPC KAT7 FIP1L1 SMARCC1 NRF1 NOM1 EML4 TBC1D5 COG1 SERINC1 RTN3 CSRP1 FGA C1orf162 DDX10 RFTN1 FCHO1 TLN2 PPBP EIF2S1 ACIN1 DDX5 ARHGEF12 EIF4G3 LIMD1 EIF5B CSTF3 SF1 TCF3 ZNRF2 FAM193A ALAD CD44 GPATCH8 NUP98 EEF1G IRF2BP2 TATDN2 ALKBH5 UBE2J1 MARF1 KCMF1 ALB CCDC175 ADNP IKZF1 CLN6 CAPN2 CCP110 ADD1 GAK ELF1 XRN2 CCNA2 SKP1 KMT2D FNBP4 ELF4 KANSL2 PRKAR1B VPS13C LATS1 AGFG1 RNF11 JPT1 MEPCE MSN CARHSP1 RTN4 HECTD4 FAM117B UBR1 MTDH NIBAN1 KIF1B CDK11B KDM4E CHMP2B EIF3J TNFAIP3 CCAR2 KLC2 MIEF1 GOLGA5 AFAP1 GPATCH1 RBM23 SLC12A6 SH3KBP1 KIF13A GBF1 GOLGB1 CNST MIOS ZCCHC8 ITSN1 KDM2A TCEAL3 PSMB10 TEX2 SIT1 RBM17 MAST3 GIGYF2 CHURC1 USP24 DHX16 SUPT5H HSPD1 SAMD15 ARHGAP25 COPE LNPK DPF2 ABI3 SSB FTH1 BOP1 WDR1 PCNX1 SRF DENND3 SUPT7L ARHGAP6 ALG3 PBRM1 ABTB3 EPS15 DDX24 TPR BRCA2 SRSF4 DDX55 PDAP1 TMCC2 BMS1 HNRNPUL1 F11R JAKMIP1 MORC1 UBA1 ERCC5 RB1 GIGYF1 FGD2 COG4 PARP1 AKAP19 ARRB1 NUP155 LIG1 H1-10 CARD14 ZFP36L2 PPP1R11 FNBP1 STRN PPP4R2 DIDO1 SLC2A14 SEC24B ZNF318 SYNRG ESYT2 SRRM1 LPXN MAP7D1 DTX3L ARHGAP21 HERC1 PDE7A MIDEAS POGZ NECTIN2 SLC30A6 LSM14A NUP153 PI4K2A INF2 ARHGEF7 TREML1 RCAN1 OSBPL6 PABIR1 PATL1 API5 GLCCI1 ACTL6A STK26 WIPF1 RRP8 PGAM5 SH3BP5L SPECC1 PCBP1 NRDC IPCEF1 RANBP1 ARFGAP1 MFF RASAL3 SFSWAP IKZF2 DCP1A PTPN12 ACTN1 BAD DENND4A WAC PRKCQ EPB41L2 ARHGEF1 PPP4R3A CD2BP2 STRN4 CD2AP LRCH4 RAB1A FCHO2 DBNL STAT5B ZNF22 PTK2B EIF4B ZC3HC1 ENO2 STRIP2 SEC31A SRRM2 NCBP3 CIRSR PPAN RAB11FIP1 TCP1 PPP1R2B ILK CDK11A OSBP UBL7 SNX17 INSYN1 SORBS3 RALGAPA1 PHC3 DTD1 TBC1D2B EIF4EBP2 RMDN3 BTN3A2 PSMD11 TBC1D14 KAT8 SRFBP1 RPS3 PEX14 KDM3A CAD PRKG1 PAN3 ASMTL NFATC2IP AAK1 SRC SLAIN2 CEP131 GOLIM4 GP1BA BABAM1 MYO18A PIEZO1 NME1 PRSS35 CNNM3 CCDC97 CAND1 DOCK7 PI4KB SRSF9 HSPA4 GMIP RNF169 SENP3 CCDC137 KPNA3 CLTC SMC3 PAGR1 TNFRSF4 SP100 PABPN1 PLXNA2 HERC2 TOMM22 SUPT6H KDM4C SMC4 SENP1 PDLIM1 RACGAP1 YY1 PPFIBP1 USP10 ZNF830 DOCK8 PDZD8 MTSS2 DUSP28 SIRT6 DNM1L FARSA EIF2S2 PLA2G4A MIER1 RIPOR2 CALM1 ARHGAP32 KCNAB1 TMOD3 PLCL1 MAP3K5 SAP30L TRAFD1 SURF6 RAD9A MDH1 IMPDH2 CAMK1 TRA2B PSME2 ARHGAP15 BAG6 MYO1G PCIF1 RPLP1 TC2N EXOSC7 HMGA1 USP47 TBC1D1 LMNA TPM4 ATRX ABRAXAS1 GTF2F1 C19orf33 RNF223 CXCR4 GATAD2B FASN PLXNB3 CHAMP1 CCM2 VSIR SCAF1 RER1 RABEP1 ZNF638 RGCC USP39 SP1 OGA BRAP EP400 SEC22B ATP2A2 DOK3 GPALPP1 PLEC CLEC2L TK1 IFIT5 EVI2B CENPA CIMIP4 MCMBP DAP SPEN ASAP2 PRPF40B SNAP23 FOSL2 ARID5A PRPF38B NUP35 RNPC3 MYH9 COASY ABCC3 PLEK DCAF8 MICALL1 IRF2BP1 PUM1 TIMELESS BICD2 SMC5 SRSF11 TAOK3 PLCG1 MVD PRKD2 CDK14 STK3 HELLS CCDC6 ARHGAP4 AHCTF1 PNP TRIP12 YBX1 CDK13 SNX3 OGFR PAXX G6PD NFATC1 TMEM230 RSF1 STX7 RUNX1 NGDN MED12 TSC1 TUBB1 PHLDB1 CEBPZ ANKHD1 RTN1 FOXK2 C1orf226 PGM5 F5 FAS NEK1 TAB1 CARMIL1 PRKAR2B CLASP1 PPHLN1 SCAMP2 ITPR1 SUGP1 PPP1R12A TUBA3C LRWD1 RABGEF1 TRA2A DNMT1 MPHOSPH8 TACC3 CPSF6 LAT FGB ERICH3 AKT2 SUMO1 P2RX1 CLIC1 ORC6 H1-4 ACAP1 ACTA1 PRKAR2A SRSF5 NME5 PLCL2 RPRD1B SYTL3 PTPRCAP DNTTIP2 MFSD6 NUCLEOLIN DCDC2C TMPO ACSL4 GCLC NMT1 CLIP2 RNF214 WRNIP1 RPS2 NDRG1 NFIC RAB7A IGF2R SLC25A46 GIT1 PPIL4 TFAP4 TLN1 NAB2 CAPZB PRRC2A ZFYVE19 NFKB2 OAS2 DAPP1 RBM15B RANBP3 MASTL EEF1D CTNNBL1 BCL11B CCDC86 MPP1 FGD3 MGA ARPC5L MTSS1 ARL6IP4 ZNF148 PPP6R2 MYCBP2 HNRNPR SEC61A1 TBC1D22A ATL1 RASA3 CYBRD1 LIMK1 ZNF574 SEPTIN7 EPB41L3 GTSE1 LTBP1 EDC4 STK11IP KTI12 EIF3F JUND SYMPK SLC35B2 SETD1A NAPRT POLR1F YJU2 LRRFIP2 SIRT1 SMARCAD1 PGAM2 MPRIP HP1BP3 FERMT3 EIF4ENIF1 NRBP2 N4BP1 RELCH DDB2 C11orf58 HNRNPK WDR55 ACAD9 SRPK2 RAD23B RFX1 USP34 UBA2 RABGAP1 NSUN5 NOP58 NOP2 DDX54 GTPBP1 AKAP8 BCKDHA ANAPC4 ADAR SLU7 NELFB HS1BP3 YWHAZ ASAP1 SUB1 LAMTOR1 HTT KMT2B ROCK1 CDK12 PXN PRPSAP1 TFEB CD69 ETS1 MARK3 MFSD2B CRACD MTOR KHSRP ABLIM1 MAP1S SNIP1 HSPH1 RIC1 MICAL1 NCOR1 CAVIN2 MYEF2 ASPSCR1 PRKRA PLXND1 HSP90B1 TSC22D4 STK11 MYO9B TTC33 SPINDOC LRRC47 SATB1 TTC39B PIKFYVE IFNAR1 DBN1 EFTUD2 CAMKK1 NCK1 ADGRE2 ERC1 RNF31 HNRNPC MTM1 ADGRG4 MAP3K4 CEP170 OSBPL3 MAVS DPM1 RFFL ARHGEF6 WDR44 VDAC2 TAF12 GRIPAP1 RASGRP1 ATF7IP INTS1 SRSF6 SP3 LRCH1 EFR3A TACC1 POC1B MLF2 RBM12 NKAP UNC13D SUDS3 WNK1 PHIP SH3BP1 ANKRD17 KBTBD11 TAGLN2 VDAC1 SLC16A7 MPL CDS2 RAP1GAP2 CDC23 C2CD5 PCM1 IQGAP1 CDR2 PPP1R9B SRSF2 PTPN18 C9orf78 ESYT1 PLEKHF1 ACAP2 STIM1 UTP3 PHF8 PDE12 PEA15 NEDD4 PDLIM5 RNF213 CDKN1B CERS2 ERBIN FXR2 NUFIP2 HSPBP1 HSPB1 PCTP SCAF4 NELFA CA13 PLEKHO2 SRSF1 C7orf25 MAPK1IP1L TBC1D15 MPIG6B H1-2 RRM2 MCM2 PCBP2 POLD3 STRIP1 ZNF316 CHD3 MATR3 RBM33 EXOC3L4 CAST TCOF1 PTMA HIVEP2 NBEAL2 TMEM179B RBM25 C16orf54 RPLP2 YRDC CETN2 USP8 PSIP1 ABCC4 HPS4 RGS10 BIN1 MSANTD2 OSBPL11 RNASEK NUMB FNBP1L NOD1 PPFIA1 BET1L PSMD1 RING1 RUNX3 BRAF SLC2A3 PPP1CB TFPT RETREG2 ARHGEF2 HDAC4 HNRNPH1 FAM76B SEPTIN5 MACF1 MAP4K1 HECTD1 RBM14 KANK2 MYO1C TCEA3 MAPK8IP3 ZBTB17 SVIL GATAD2A HNRNPD ABL1 NSUN2 F13A1 IRAG1 CHD1 CDV3 CTNNA1 CALCOCO1 ZNF639 TJP2 MGMT RNPEP PECAM1 CWC22 TRIM56 ZZEF1 KPNA4 SEPTIN1 FAM234A ZC3H12C LAYN GPS1 TTYH3 CUL4A PPP1R18 HABP4 RBM12B BAG3 DYNC1LI1 MKNK1 KNG1 IER5L EOMES GAPVD1 LCK PRKAB1 PHKA2 NPM1 EIF4G1 EIF3B EIF4EBP1 SLC16A3 JMY PRP4K STOM TAB3 MAP3K7 MARS1 IDUA MCM3 LENG1 MCRS1 GNAI1 DNM3 CXorf58 KALRN TRPC6 CD5 TNRC18 SETD2 NUF2 SMARCA5 RAB8A VASP NAGK ITGB3 MCM4 APRT CALD1 REEP4 EPPK1 DNM1 ANGPTL7 SLC18A2 EIF4G2 WDR26 PCNP H3C13 BSG IL33 POLR1G KCNAB2 DCP2 NBAS RCC1 FLII SSH3 LST1 MACROH2A1 STK39 BORCS6 PKP2 MYL12A CNTROB PRKCH SLAMF1 TMX1 NFRKB RBM7 TJAP1 PSMA3 HIC1 DKC1 LARP7 ABI2 CMIP SKIC2 FHOD1 NIFK CLK1 SRSF10 PEBP1 ZYX PTPN6 SCARF1 TPX2 HPSE HLA-A LARP4B RBMX THEMIS SRSF3 TAF13 NRBP1 KAT6A NAP1L1 FAM174C ZFP91 MIA2 CRTC2 SEC61B CCNY CDC42BPB HIRIP3 HACD3 KPNA1 MED14 RNF123 SDK1 MED1 RBM39 SPP1 LASP1 LEO1 APEH IRF2BPL ZNF185 CORO1C PAK2 ZNF106 SNW1 BUD13 ARHGAP17 LARP1 RBBP6 MAT2B BACH2 BBX TNIK IL6ST ALOX12 TERF2IP SEPTIN4 PNN VPS35 SYNE1 NCK2 TBXA2R SAMD1 PANK2 LCP2 DNAJB6 ALDOC DSTN PI4KA CLASP2 ZNF740 MYH10 SLBP NCOA7 INO80B SPATA2L HELZ ARID3B PGRMC2 CCZ1 ARHGAP45 MYBBP1A MAP3K3 SNN CTNND1 LSR TBC1D10B ETV6 TRIM11 CTPS1 CDYL RAB6B VAMP3 MINDY1 ZC3H14 PIP4P2 SCAF8 NUP160 GIMAP5 RRAGC VPS50 SCYL1 SKAP2 LMO7 ADSL KIF11 SPATA20 CEP152 EDC3 PRRC2C TPI1 ANKS1A CAMK2D NIPBL GOLGA4 ABCF1 FLNA LUC7L OXSR1 ST13 CAAP1 SDAD1 FMNL1 SLC41A3 RAVER1 HARS2 TFIP11 OTUD4 CD274 COL19A1 ITGA2B CPSF1 PHRF1 LRBA KSR1 SART1 ILKAP AFTPH PTPRC MYCT1 ROCK2 AJAP1 PARP4 NHERF1 DDX21 PURB DIS3L2 ARHGAP30 GAS2L1 STAT5A RHBDF2 CAPZA2 SSH2 LMNB2 GPX1 SEPTIN9 SDE2 ANK1 TMC8 RRP1B NOL8 DMTN PHF6 GYS1 ZNF652 TOR1AIP1 IQGAP2 XRCC1 ZFC3H1 PRKAR1A GPA33 APIP AHSG BNIP2 AHNAK KHNYN ITGA4 H1-5 INPPL1 ATP2B1 KLC4 GPI HAUS6 H4C1 SMN2 CEP250 VPS51 WDR13 EEIG2 PLCG2 SAMD14 DOK1 RCOR1 CTPS2 HDAC7 GRB2 HDAC1 ITPRID2 RP2 ZRANB2 PKM MTPN BIRC6 MBP FRMD4B LMNB1 RCHY1 CYP1A1 COPA PIAS1 PUS1 PITPNM1 RPS3A RIF1 LRCH3 RAPGEF6 SAP30 BAZ1A GNG2 SPN ADAM17 RAB10 RBM15 DIP2B USP16 STAT3 PDLIM7 SNRNP200 PPIP5K2 TLK1 PRKCA MAP2K3 ARHGDIA RANBP2 PPP6R3 WIZ MAP1B FN1 MADD CCAR1 ISCU CYB5R3 UNK CPNE1 TALDO1 SRSF7 UTP18 UBAP2L TUBA4A RPL18A RBBP8 RFC1 ADD3 GLYR1 UFD1 PRPSAP2 SCAMP3 NECAP2 CHKB TFDP1 DCAF1 SH3PXD2A DNAJC5 FKBP15 PHACTR4 FBL LIMS1 RALGAPA2 NFATC2 SH2D2A UTP14A PTPN7 RMP64 PRDX6 UQCRC1 SF3B1 CHORDC1 PTTG1 PDCD4 PPIG EXOC1 TMEM87A FDX1 BAZ1B VIRMA CDC42BPA HAT1 MARK2 RPRD2 HMGN1 SIPA1L1 DUSP22 RPS6KC1 CCNK CCDC141 IFIH1 SRRT TPM1 TTC7A SLK TMEM163 IRS2 EML3 PHKB ATP7A SMN1 DCK CASC3 FAF1 GYPC DOCK10 PSMA5 IGF2BP2 JOSD1 HOOK3 SPAG9 CORO7 WIPI2 SNTB1 TTC7B ITPR3 PRPF3 VPS13A DENR PRCC STARD3NL CPNE3 FOXK1 MSL3 LRRFIP1 ANKRD13D CANX NACA SEPTIN2 ZBTB7A DDX42 HNRNPU ABHD12 ANKRD52 SLC38A1 ALDOA SLC35H1 SLA2 CHTF18 RALY CCNL1 EEF2 BCLAF1 RGS14 TGS1 RPS6KA1 NUP88 ENSA ZMYND8 FASTKD2 NOC2L AGAP2 LIN37 RIC8A KCNQ1 SLA SSH1 ARHGAP1 FOXP1 PARN DDX41 UCKL1 ACTB EIF3C CREM IQSEC1 FOXP2 FTSJ1 BRD4 DFFA LY6G6F SCRIB CCDC61 NR2C2 PGM1 DYRK1A ELAVL1 SEC16A POLR2A MFAP1 RAPGEF2 PABIR2 RAB8B PELP1 BYSL TOP2A AFF1 RASGRP2 CHD8 PEAR1 RAB31 DAXX ALS2 ABLIM3 PPP1R3E VCPIP1 LYN TAOK1 AGTPBP1 FYCO1 ANXA1 CNOT12 NCOA5 MSH6 ACACA F2RL3 NAMPT ANKIB1 ILF3 ATG4B CLTA EFHD2 TRAF1 WRAP53 MLKL SLC9A1 SNX12 STK24 CHD2 STX4 USP14 RCSD1 RSL1D1 PIK3R1 CHAF1B HLA-E EHBP1 SRPK1 SAMHD1 TMED8 RPL12 SRCAP PRKCB EHBP1L1 ESAM APBA2 ZC3H18 CCDC7 ZNF395 LSP1 HSP90AA1 SNX2 FAM53B WDR20 RIPOR3 PTPRA NOL9 MICAL3 GMPR2 DENND4C HELZ2 ARGLU1 STK4 TBC1D17 PGRMC1 TGFB1I1 AATF KDM2B MTFR1L SMARCA2 TBC1D24 BIN2 LCP1 RGS18 MAP1A MAPRE2 MAST2 ATP6V1A TMEM94 PSMD2 GPN1 AP2A1 KIAA1143 MAPK14 C1orf52 CCDC167 DMAP1 PARVB SLC12A2 UBTF GNB2 TUBA1C APBB1IP C1orf116 MSL2 CARD11 RPSA THUMPD1 PDHA1 EAF1 GSK3A BAG4 ADCY6 STX10 PRKCD KIF2A PKN1 VCL PARD3 RALGAPB SQSTM1 LDLRAP1 GCSAML KIAA0930 NMD3 TRPV2 EMD ARHGAP5 NOLC1 DPYSL2 ZC3H11A VIM RNF20 KRR1 H1-3 YTHDF2 RALBP1 HSPA8 PAICS PGAM1 COIL TOM1L1 MLEC PML CYFIP1 RAB6A EPS15L1 RBL2 SUN2 MYL6 MECP2 SGPP1 CENPC SELP SUV39H1 TMEM40 ATG2B CTTN TTLL12 GMPS JCAD NUMA1 TOMM70 PGM2L1 STK10 REPS2 PPP1R14A KIF13B CBX3 NCOR2 PCK2 PLEKHH2 VRK3 SOS1 AKNA ENO1 WDR70 GRK2 TOX4 IKBKG USP7 NCBP1 SLC43A3 ZC3HAV1 RAB27A COPB2 PPA2 DOCK5 VIPAS39 SLC25A16 CTDP1 MTMR3 PTDSS2 C2CD2L SYTL4 TRIM25 DEK MAPKAP1 PUS7 UBR5 PSMC3IP TNS1 SIPA1 MAP7D3 INCENP DLGAP4 NAP1L4 TASOR BLOC1S3 PDLIM2 GTF2I CCNYL1 STUB1 SASH3 ZDHHC5 SMCR8 HEATR5B ARFGEF2 CAMSAP1 SAFB STXBP5 SRP72 LAG3 UBE2O PLCB2 GRB10 CAP1 SGTA RRAS2 C1orf198 WAS FBRS PDS5B PHF12 EBAG9 RPS6KA3 MCM6 SYNJ1 CLIP1 AKAP13 OSTF1 HSF1 SHKBP1 BRD9 SIK3 APLP2 CNNM4 RABL6 NEK9 OXSM TRPT1 PRPF38A SHARPIN WDR62 RPTOR KLC1 U2SURP DHX9 ARK2N BTK PA2G4 METTL16 HNRNPUL2 PLG ANKRD30A HSP90AB1 MAP4K2 FNTA SLC7A6OS FCER1G EPN1 SP110 MAX WDR4 TMSB4X JAM3 USO1 SERBP1 TFE3 LGALSL RBM10 HOMEZ TCEA1 SRI ATXN2L EZH2 NCKIPSD PNISR TBC1D9B AMPD2 FBXO4 SEC62 CSNK2B MVP UIMC1 IWS1 SF3A1 SNRNP70 BOD1L1 HTATSF1 RSRC2 EIF2B5 SCAF11 SPTBN1 PPP1R2 SZRD1 ABCC1 PGM2 RPUSD2 ZDHHC20 TPD52 ABI1 NUCKS1 CCDC88B DNMT3A SMTN TMF1 MAP2 ATP6V0A2 ATP8A1 DNAJC6 YWHAE RAB12 DHX29 MICALL2 SUZ12 PSMF1 TPST2 TRIP10 KRI1 KANSL1 EPRS1 MRE11 PPP1CA KDM4B BCL10 PLEKHF2 SMARCC2 TPD52L2 ADRA2A GP1BB SMIM1 CCNL2 NOP56 CLNS1A HCLS1 BCR SIN3A RGSL1 HDGF PHF2 HEXIM2 OTUD5 VDAC3 OPTN THRAP3 PSD3 EIF3G MYSM1 DDX51 WDR77 AKAP17A RNF113A AKR7A2 NSFL1C INPP5D PGK1 LUZP1 ZNF592 NFATC3 RPLP0 RASA1 STAT1 SSRP1 ATM WASHC2A CLINT1 CASS4 PPP6R1 MAP4 IFI16 CBL KNL1 ARFGEF1 CDK16 MED26 EHD1 FYB1 DNM2 CWF19L2 ARID1A SBF1 PUM2 GFPT1 HDAC2 RRP12 DUT SMARCA4 AKAP11 DDX3X CRKL TRRAP ITGB1 HCFC1 ANLN NUP214 PDS5A RANBP6 BRD3 MBD2 PDE5A NMT2 NOB1 FN3K PSD4 NCAPG PACS2 BLTP1 GEMIN5 ATP2A3 DNAJC21 THBS1 SLC9A9 DMXL1 SNX29 MAP4K4 EIF2A STX11 RDH11 YTHDC1 SCYL2 HNRNPA1 MED24 ZNHIT6 GSN EPB41 ZC3H13 KIR3DL2 GPR183 DOT1L WASHC2C DDX47 EEF1B2 MKI67 MDC1 SNX1 RIOK3 FYN DOCK2 SPTAN1 LIMA1 PACS1 RBM8A MAP3K2 DCAF10 MPHOSPH10 LIG3 TPM3 ARHGEF18 ESF1 ZBTB21 STON2 TMEM245 CDK1 TBC1D25 RSBN1L HNRNPA3 STT3B WAPL DNAJC1 SH2B3 FBXL20 PITPNM2 CDK17 WASF2 HUWE1 PALM2AKAP2 GNAQ TASOR2 PBDC1 LEMD2 MAGED2 PPP1R3D NFKB1 PROSER2 TOP2B LYST VPS4B SMAP2 SP140 GRAP2 SH2D3C TRIM28 SUFU KIF21B LRMDA RBM27 AP3B1 AP3D1 BRD2 KMT2A RBM5 MOB3C INTS3 PDE3A SORT1 RABGGTB GNL1 NIBAN2 STMN1 DHTKD1 TRIM24 ARHGAP9 BANP COG5 CLASRP IL16 TP53BP1 ATG9A FRYL SNTB2 IRAG2 CLK3 RBM26 ITPKB TAB2 SND1 BUB3 GBP5 VAMP4 ZNF687 SLC4A1AP GPSM3 PAXBP1 PPP4R3B RAD18 SAMSN1 U2AF2 NCOA3 PLCB3 TP53RK ATP11B TERF1 NONO PRPF40A ACSS2 XRCC6 PDPK1 CHD7 DOCK11 CHD4 WARS1 CLDN12 ASH2L PRMT3 PCYT1A TMEM131 MYLK REPS1 SAP130 DENND1A

Column: 43018_2022_506_MOESM4_ESM.xlsx-Extended_Data_Fig_2-Unnamed_5; 43018_2022_506_MOESM4_ESM.xlsx-Extended_Data_Fig_2-Unnamed_7
Genes (94): AKT2 H1-4 VASP ARPC5L CDK17 PRKCH ARHGEF1 PRKAR1B ORC6 MYO18A PTPN7 ITGA2B AKAP13 TLN1 MTMR3 H1-2 SEPTIN7 ITPR3 ADD3 NFATC1 PKN1 MCM4 CTTN GIT1 CDK16 MPRIP ARHGAP4 CDK1 IQGAP2 VCL PDE3A BRAF ARHGAP9 PPP1R14A MAP2K2 LIG1 FLNA CYFIP1 SRC SFN AKAP11 ANAPC4 NFATC3 ABI2 MYH9 GYS1 SEPTIN1 MYLK ILKAP MSN ARHGAP1 MCM2 GSN GRB2 FN1 FYN ARHGAP6 PARVB AKAP8 ZYX TOP2B CAMK2D PPP1R3D ROCK2 H1-3 NFKB1 ITPR1 MCM3 NEDD4 PHKB PRKCB PRKCD SOS1 CDK12 PTK2 NCK2 SSH3 SEPTIN4 PTPN12 BAD TOP2A IQGAP1 KNG1 CDK11B YWHAZ PAK2 ANLN PI4KA NFATC2 SLC9A1 ADD1 RAPGEF2 RAPGEF6 PPP1R12A

Column: 43018_2022_506_MOESM4_ESM.xlsx-Extended_Data_Fig_3-Source_Data_for_Fig_3A_B; 43018_2022_506_MOESM4_ESM.xlsx-Extended_Data_Fig_3-Unnamed_32; 43018_2022_506_MOESM4_ESM.xlsx-Extended_Data_Fig_3-Unnamed_34
Genes (202): PDIA3 RNH1 YWHAB NPM1 RAB6B TXN DDX19A EIF2S3 CNN3 RPS11 SH3BGRL3 TUBB SERPINB2 PSMA1 ACTN1 XRCC6 RBMXL1 MIF RPS12 MDH2 ALDH1A3 EIF3D AKAP12 ATOX1 RPS8 PHGDH PSMC3 RPSA PEBP1 RPS21 EIF3A STRAP ALDOA RPS3 CANX LRRC59 HSP90AB1 PARP1 SLC3A2 H2AZ2 PRDX1 YWHAZ ETFB ACTG1 ATIC GLUD1 TARS1 CAPZA1 EEF1G HSPA9 PTGES3 HNRNPC PFKP HNRNPA1 PDIA4 CLTC RPL12 HLA-DRB1 RAN RPL27A HM13 ETF1 S100A10 S100A4 RPL18 POFUT1 COPB1 CSPG4 PABPC1 PCBP1 PLOD3 RPL37A EEF1B2 NASP DDX17 MTPN FKBP1A RPS7 ADH5 PLIN3 RPL19 ATP1A1 HNRNPM HSPH1 RPS28 SCRN1 SYNCRIP GSN DBNL STIP1 LMNA ENO1 GAPDH FUS CBR1 GRHPR SERPINH1 S100A6 DYNLL1 HDLBP TUBA1C MYOF RPL10A HLA-A RHOA G3BP1 HNRNPU CCT3 ACSL3 EIF3F HNRNPA2B1 CCT8 VCP HSPA4 HSP90AA1 TGM2 HMGB1 ACAT1 RPL4 PYGB NUCLEOLIN ILF2 PCBP2 RPL13 ACTC1 RPL14 TALDO1 SEC22B DLST RUVBL2 EIF4A1 TUFM ACO2 H2AC14 NAMPT HSPA5 RPS27A AIMP2 TPT1 PGAM1 PARK7 RPL7 ADSS2 PSMD13 HK2 PSMD1 CALR ANXA5 EIF3B SOD2 VIM PRDX6 SHMT2 HSP90B1 TOR1AIP1 HNRNPL SPTBN1 HSPD1 ITPA RPN1 RPS4X NUP155 ATP5F1B IMMT PRDX5 HSPA6 MDH1 HSPA8 LASP1 ACLY COPA TRIM28 TPI1 ACTN4 P4HB DPYSL2 RRBP1 H1-2 HADHA PUF60 HIBADH HSD17B10 TXNRD1 TCP1 EIF6 RPL24 RPS5 UBA1 VDAC2 PPIB TFRC RPS19 AIMP1 RARS1 MAPRE1 AHCY CDC37 SCAMP3 IMPDH2 PDIA6 ERP29 PHB1
